Gene lists read by software from the paper's tables and supplementary files (Rummagene). Names were converted to human gene symbols, whatever the organism studied; row order is not kept.

Genes (195): ABL1, ACO2, ADAMTSL4, ADIPOR1, AFF1, APBB2, APMAP, ARHGEF17, ARHGEF6, ARMC10, ARMC7, ARRDC4, ASAP2, BAG3, BANP, BCAR3, BCL2L1, BUB3, CAMTA1, CARMIL1, CCL2, CD99L2, CDC14A, CDH18, CDK5RAP2, CDKN2AIP, CDYL2, CELF2, CIPC, CLIC4, CLPB, COL22A1, COPS3, CREB5, CRLF3, CSF1, CYB561, DDI2, DDIT4L, DENND5A, DGKD, DGKH, DIDO1, DLC1, DMRTA2, DNAJB6, DPYSL2, DUSP1, DZIP1L, EBF1, EBF2, EDN1, EFHD2, EGFR, ELAVL3, ELN, EML1, ERCC6L2, EXOC2, FAM174B, FAR2, FARS2, FBXW8, FOXO1, FOXO3, GADD45G, GAS7, GDI2, GLIS2, GNAS, GNGT1, GOLM1, GPC4, GPR107, GRAMD2A, GRID1, GRK5, HMX1, HTR1B, IFI6, IGF2BP2, IGF2BP3, INPP5K, LAMP2, LDB2, LHFPL2, LIMCH1, LIPM, LPCAT2, LRCH1, LRMDA, LRRFIP1, LTBP2, MAP3K5, MGST3, NFATC2, NHSL1, NKAIN1, NKD1, NOXRED1, NPR2, NRP1, NRXN3, NSMCE1, NTPCR, NUDT5, NUDT7, OSR1, PACS1, PDSS1, PEBP4, PELI2, PENK, PGBD5, PITRM1, PKD1, PLXNA2, POLR3H, PPP2R1A, PRRC1, PSMB2, PTDSS1, PTP4A2, PTP4A3, PTPRT, PXDN, RABEP1, RAPGEF1, RASSF3, RBM15, RBM26, RCAN2, RHBDL2, RNF149, RNF216, ROCK2, RPH3AL, RPS19BP1, SATB2, SCLY, SEC14L1, SEMA3F, SGCD, SGK1, SH3BP4, SH3KBP1, SH3PXD2B, SHISA5, SHOX2, SIRAL2, SKA3, SLC25A44, SLC35F6, SLC38A8, SLIT3, SMAD7, SOCS2, SPATA17, SPINT4, SPON2, SRD5A1, ST6GALNAC4, TAF8, TBX5, TBXAS1, TCP11, TEAD3, THBS2, TIAM2, TM9SF4, TMCO4, TMEM231, TMEM43, TNFRSF1B, TNFRSF21, TOM1L2, TRIM44, TRMT10A, TRRAP, TTC3, U2SURP, UBE3A, WDR70, WFS1, WRN, YPEL1, ZBTB2, ZBTB20, ZBTB21, ZBTB7C, ZDHHC20, ZDHHC7, ZNF554, ZNF583, ZZZ3
Column: KEPI_A_2375011_SM7645.xlsx-Table_S5-Unnamed_10

Genes (89): AADAT, ABCA4, AGAP3, ALDH3B1, ANPEP, ARHGAP27, C9, CAMK1D, CAMK2A, CAPZB, CCDC17, CCDC90B, CELSR3, CHD3, CIMAP2, CLPSL1, CYTH3, DENND2B, DIP2C, DIPK1A, FAAH, FAM163A, FAM3B, FRAT2, FSCN1, FURIN, FZD9, GAS7, GCNT4, GFOD1, GRAMD2A, GRB10, IFITM10, KSR1, LEMD2, LRRC75B, LTA, MAP4K2, MED4, MESD, MEST, MFAP3L, MGAT4A, OPALIN, OPRL1, PAOX, PCP2, PLXNA4, PMS1, POC1B, PTGES2, PTGIR, RAI1, RGS13, RHCG, RHOG, RNASE10, RPS6KA2, SEPTIN9, SHBG, SLC44A5, SLCO4A1, SLU7, SMIM3, SNU13, SNX20, SORCS2, SPINK5, ST6GALNAC4, SYNGR2, TEAD3, TECTB, TEP1, TG, TGFB3, THBS2, TMCC3, TMEM229B, TMEM87B, TMPRSS6, TONSL, TP73, TPM4, TTC33, VDAC1, WNT5A, XCR1, ZCCHC24, ZDHHC7
Column: KEPI_A_2375011_SM7645.xlsx-Table_S6-Unnamed_1

Paper: PMC11225923
